Paper: PMC12864576
Source: Rummagene, which extracts columns of genes from supplementary tables. Genes are given as human symbols even where the study used another organism, and not in the table's order.

Column: ADHM-15-0.nxml-Table_1-Target
Genes (11): PAX6, POU5F1, ARL13B, FOXG1, TJP1, SOX2, WDR62, CTNNB1, TUBB3, TUBA1A, GOLGA2

Column: ADHM-15-0.nxml-Table_2-Gene
Genes (13): TJP1, FOXG1, DACH1, MKI67, COL4A1, NID1, VIM, OTX2, CDH2, CCND1, CTNNB1, TUBB3, CDH1
